Source: Rummagene, which extracts columns of genes from supplementary tables. Genes are given as human symbols even where the study used another organism, and not in the table's order.

Genes (11): BBS9 C12orf57 C2 C3 C4A C5 C6 C7 C9 PLAC8 SUPT20H
Column: jof-07-00980.nxml--Felines
Caption: lesions (3), a fragment of the lung (1), and fragments of the liver (1) (**Table 1**)  Data of Cryptococcus spp. isolates from the cats studied according to year and anatomical sites of isolation, molecular type, and subtypeC1C2C3C4C5C6C7C8C9C10C11C12C13C14C15C16C17C18C19

Paper: PMC8621350
